Gene lists read by software from the paper's tables and supplementary files (Rummagene). Names were converted to human gene symbols, whatever the organism studied; row order is not kept.

Genes (11): ACTA1 BAX COL1A1 COL3A1 ELN FGF2 FGF7 FN1 MMP14 TGFB1 TIMP1
Column: main.nxml-Table_1-TARGET

Paper: PMC11719410
